Source: Rummagene, which extracts columns of genes from supplementary tables. Genes are given as human symbols even where the study used another organism, and not in the table's order.

Genes (1913): A2M, AAGAB, AAK1, AASDH, AASS, ABCA1, ABCA10, ABCA9, ABCB10, ABCC1, ABCC9, ABCD2, ABCD3, ABCE1, ABCG1, ABHD13, ABHD15, ABHD18, ABHD2, ABL2, ABLIM1, ABTB3, ACACA, ACAD10, ACAD11, ACADL, ACADM, ACADSB, ACAP2, ACBD5, ACER3, ACLY, ACOT11, ACOT13, ACOX1, ACP2, ACSL1, ACSL4, ACSM1, ACSS2, ACSS3, ACVR1B, ACVR2A, ADA2, ADAM19, ADAM22, ADAM9, ADAMTS16, ADAMTS17, ADAMTS2, ADAMTSL1, ADAMTSL3, ADCY1, ADCY9, ADCYAP1R1, ADGRD1, ADIG, ADIPOQ, ADO, ADORA1, ADPRH, ADRA1A, ADTRP, AFF1, AFF4, AFG2A, AFTPH, AGAP1, AGBL1, AGFG1, AGGF1, AGL, AGO2, AGO4, AGPAT3, AGPAT5, AGPS, AGTPBP1, AGTR1, AHCYL2, AK4, AKAP6, ALCAM, ALDH1A2, ALDH1A3, ALDH1L2, ALDH5A1, ALDH6A1, ALG11, ALOX5, ALOX5AP, ALPK3, ALS2, AMER1, AMOT, AMOTL1, AMPD3, ANGEL1, ANGPTL8, ANKEF1, ANKFY1, ANKLE2, ANKRD28, ANKRD33B, ANKRD50, ANKRD52, ANKS6, ANO5, ANO6, ANP32E, ANXA7, AOAH, AOC1, AP1G1, AP4B1, AP4E1, AP5M1, APC, API5, APOL6, APPL1, AR, ARB2A, AREL1, ARFGEF1, ARFGEF2, ARFGEF3, ARHGAP20, ARHGAP32, ARHGAP5, ARHGEF37, ARHGEF6, ARID1B, ARID2, ARIH1, ARIH2, ARL10, ARL5A, ARL5B, ARL6, ARMC8, ARNT, ARPP19, ART1, ASAP1, ASB1, ASB13, ASB15, ASB4, ASB7, ASCC3, ASIC2, ASPHD2, ASTE1, ASTN1, ASXL2, ATE1, ATF5, ATF6, ATF7, ATF7IP, ATG2B, ATG4A, ATM, ATP11A, ATP11B, ATP11C, ATP2A2, ATP2B1, ATP6V0A2, ATP7A, ATP7B, ATP8A1, ATP9A, ATRN, ATRNL1, ATXN1, ATXN1L, ATXN7, AXL, AZIN1, B3GALNT1, B3GNT6, B3GNT8, B4GALT5, B4GALT6, BACH1, BACH2, BAG4, BAHCC1, BBS10, BCL2, BCL2L11, BCL7A, BCLAF1, BDP1, BHLHE41, BICC1, BIRC6, BLOC1S6, BLTP1, BLTP2, BLTP3A, BLZF1, BMI1, BMP5, BMPER, BMPR1A, BMPR1B, BNC2, BPGM, BPI, BPNT2, BRAF, BRAP, BRCA1, BRCC3, BROX, BRPF3, BST1, BTAF1, BTBD1, BTK, BTRC, C17orf100, C1GALT1, C1QA, C1QB, C1QC, C1QL3, C1R, C1S, C2, C2CD2, C2CD3, C3, C3AR1, C5AR1, C6, C7, C8orf88, CACHD1, CACNA1B, CACNA1G, CACNA2D1, CACUL1, CADM1, CAMK1D, CAP2, CAPZA2, CARNMT1, CASD1, CASP8AP2, CASZ1, CATSPER3, CBFB, CBL, CBLL1, CBR4, CBX5, CBX6, CCBE1, CCDC134, CCDC171, CCDC186, CCDC25, CCDC3, CCDC6, CCDC71L, CCL24, CCNE1, CCNG2, CCNJ, CCNT1, CCNYL1, CCP110, CCPG1, CCR1, CCR2, CCR6, CD14, CD163, CD164, CD1E, CD209, CD226, CD248, CD300A, CD55, CD5L, CDADC1, CDC14A, CDC14B, CDC50A, CDC73, CDH26, CDH7, CDK12, CDK19, CDON, CECR2, CELF2, CELSR2, CEMIP2, CEP104, CEP120, CEP350, CEP68, CEP76, CEP85, CEP85L, CEP97, CERS6, CERT1, CFB, CFD, CGGBP1, CGNL1, CHD2, CHI3L1, CHL1, CHM, CHML, CHORDC1, CHRDL1, CHRNB4, CHST8, CIDEA, CIDEC, CILK1, CKB, CLASP2, CLCC1, CLCN4, CLCN5, CLDN10, CLDN15, CLEC12A, CLEC16A, CLEC4A, CLEC4D, CLEC4G, CLIC5, CLIP1, CLIP4, CLOCK, CLPB, CLPX, CLSTN2, CLTC, CLU, CMKLR1, CMKLR2, CMTR2, CMYA5, CNNM4, CNOT1, CNOT8, CNST, CNTN1, CNTN3, COL14A1, COL3A1, COL4A3, COL4A4, COL5A1, COL5A2, COL5A3, COL6A3, COL6A5, COL6A6, COLQ, COMMD8, COPS2, COX15, COX18, CPAMD8, CPD, CPEB2, CPED1, CPNE3, CPOX, CPSF2, CR2, CRACD, CRAMP1, CRAT, CRB1, CREB1, CREBRF, CRLF1, CRPPA, CRTAC1, CRYBG3, CSDE1, CSF1, CSF1R, CSF2RB, CSGALNACT2, CSMD2, CSNK1A1, CSNK2A1, CSRNP3, CTNNA3, CUL2, CUL3, CUL5, CX3CR1, CXADR, CXCL13, CXCL9, CYBB, CYBRD1, CYP1B1, CYP2B6, CYP2S1, CYP3A4, CYP4B1, DAG1, DCAF10, DCAF16, DCAF17, DCBLD2, DCHS2, DCK, DCLK1, DCLRE1A, DCP2, DCUN1D1, DCX, DDX3X, DENND11, DENND1B, DENND4A, DENND4C, DENND5B, DEPTOR, DESI2, DGKE, DHTKD1, DHX33, DHX36, DICER1, DIP2C, DIXDC1, DKK2, DLD, DLG1, DLG2, DLGAP1, DMGDH, DMXL1, DNAAF5, DNAJC16, DNAJC28, DNAJC9, DNAL1, DNTTIP2, DOCK4, DPF3, DPH5, DPP8, DPY19L3, DPY19L4, DPYSL3, DRAM2, DSC2, DUSP16, DYNC1I1, DYNC1LI2, DYRK2, E2F3, EAF1, EARS2, ECHDC1, ECHDC3, EDA, EDEM1, EEF2K, EFCAB14, EGFR, EGLN3, EHHADH, EIF2AK2, EIF4EBP2, EIF4G2, ELOA, ELOVL6, ELP1, ELP6, EMC1, EMILIN1, EMILIN2, EML4, ENAH, ENTPD4, ENTPD5, EP300, EPB41, EPB41L4B, EPG5, EPHA3, EPHA4, EPHA5, EPHA7, EPM2AIP1, EPS15, ERBB4, ERC1, ERC2, ERG28, ERI2, ERMP1, ERN1, ESCO1, ESR1, ESR2, ESRRG, ETFBKMT, ETNK1, ETV1, ETV3, EVC, EXD2, EXOC1, EXOC4, EXOC5, EXOC6B, EXOC8, EXOG, EXTL3, EYA4, F13A1, F5, FAABTP, FABP4, FAM114A1, FAM120C, FAM135A, FAM168A, FAM169A, FAM184B, FAM185A, FAM199X, FAM20B, FAM217B, FAM219A, FAM3C, FAM53B, FAM76A, FAM8A1, FANCM, FAR1, FASN, FBLN1, FBLN5, FBN1, FBP1, FBXL17, FBXO28, FBXO30, FBXO32, FBXO33, FBXO40, FBXO45, FBXO47, FBXW11, FCGR1A, FCGR2A, FCGR2B, FCGR3A, FCHO2, FCN1, FCRL5, FDXACB1, FEM1B, FFAR4, FGD4, FGF13, FGF6, FGFR1OP2, FHDC1, FHIP2A, FIGN, FITM2, FKTN, FLRT2, FLVCR2, FMO3, FN1, FNIP1, FNIP2, FOCAD, FOLR2, FOXJ2, FOXJ3, FOXK2, FOXN2, FOXO3, FOXQ1, FRAS1, FRAT1, FREM2, FRK, FRRS1L, FRS2, FSBP, FSD1L, FUCA2, FYB2, FYCO1, FYTTD1, FZD3, FZD4, FZD5, FZD7, FZD8, G3BP1, G3BP2, G6PD, GAB2, GABPA, GABPB2, GALNT10, GALNT15, GALNT16, GANC, GAPT, GARIN1A, GATAD1, GATAD2B, GBE1, GCC1, GDA, GDF11, GEMIN5, GFOD1, GFPT1, GHR, GLA, GLCE, GLYAT, GMPS, GNA13, GNA15, GNAQ, GOLGA1, GOLGA4, GOLT1B, GOPC, GORASP1, GOSR1, GPALPP1, GPAM, GPC6, GPCPD1, GPD2, GPNMB, GPR107, GPR153, GPR155, GPR180, GPR34, GPR83, GPT2, GREB1L, GRIN3A, GRIP1, GRSF1, GSK3B, GSTA2, GSTCD, GSTT2, GTF2E1, GTF3C3, GTF3C4, GTPBP8, GUCY2D, GXYLT1, GYG2, GZF1, H6PD, HAS2, HAUS6, HCFC2, HCK, HDAC4, HDAC9, HEATR5A, HECA, HECTD1, HECTD4, HELZ, HERC1, HGF, HHIP, HHIPL1, HIC2, HIF1AN, HIGD1A, HIGD2A, HINT3, HIPK1, HIPK3, HIVEP2, HK2, HLCS, HLF, HOMER1, HOOK1, HOOK3, HOXA10, HOXA6, HOXA9, HOXB4, HOXB6, HOXC10, HOXD10, HOXD4, HP, HPS5, HS3ST2, HS6ST2, HSD11B1, HSD17B12, HSPA12A, HSPA13, HSPA4L, HTR7, HUNK, HYCC1, HYCC2, IARS1, IBTK, ICE2, IDH1, IDS, IFIT2, IFT80, IGF1, IGF2BP2, IGFBP5, IGSF10, IGSF6, IGSF9B, IKZF2, IKZF4, IKZF5, IL10RA, IL15, IL17D, IL17RD, IL6R, IL6ST, IMPACT, INAFM2, INO80D, INSR, INTS2, INTU, IPMK, IPO11, IPO5, IPO7, IPPK, IQGAP2, IREB2, IRF4, IRS1, IRS2, ISLR, ITCH, ITGA2, ITGAM, ITGAV, ITGB6, ITGB8, ITIH5, ITPR1, ITSN1, JADE1, JAK1, JAK2, JMY, JRKL, KANK1, KANSL1L, KANSL3, KAT2B, KATNAL1, KAZALD1, KBTBD11, KBTBD13, KBTBD2, KBTBD6, KBTBD7, KBTBD8, KCNA7, KCNK2, KCNK3, KCNMA1, KCNN3, KCNQ5, KCTD2, KCTD9, KDM1B, KDM3B, KDM6A, KDM7A, KIAA0513, KIAA0930, KIAA1549, KIAA1671, KIAA1755, KIF13A, KIF2A, KIF3A, KIF3C, KIF5B, KIF5C, KLB, KLF11, KLF12, KLF9, KLHDC1, KLHDC10, KLHL11, KLHL24, KLHL28, KLHL3, KLHL31, KLHL6, KLHL8, KLHL9, KMT2A, KMT2C, KMT2D, KMT5B, KPNA1, KPNA3, KPNA4, KPNA5, KPNA6, KPNB1, KRAS, KREMEN1, KY, KYNU, L2HGDH, L3MBTL2, LACC1, LAMA2, LANCL1, LARP4, LARP4B, LARS2, LATS1, LBP, LCOR, LDAH, LEMD3, LEP, LEPR, LGALS12, LGR4, LHCGR, LIFR, LIMCH1, LIMD1, LIMS1, LIN54, LIN9, LIPE, LMAN1, LMBRD2, LMLN, LMO7, LMTK2, LNPEP, LNPK, LNX2, LONRF3, LOX, LOXHD1, LPAR3, LPGAT1, LPIN1, LPIN2, LPL, LRATD1, LRBA, LRCH3, LRIG1, LRIG2, LRP1, LRP6, LRPPRC, LRRC10, LRRC15, LRRC2, LRRC25, LRRC55, LRRC8B, LRRK2, LRRN1, LSM11, LTBP2, LTN1, LVRN, LYPD6, LYPLA1, LYRM7, LYSMD3, MAFK, MAGEL2, MAGI1, MAL2, MAMDC2, MAN2A1, MAP3K13, MAP3K2, MAP3K20, MAP3K21, MAP3K7, MAP3K9, MAP4, MAP4K5, MAPK6, MAPK8, MAPK9, MAPT, MARCHF5, MARCHF6, MAST4, MAVS, MB21D2, MBD5, MBNL1, MBTD1, MBTPS2, MCCC2, MCMBP, MCU, MCUR1, MDFI, MDM2, ME2, MED13, MED13L, MEGF6, MEGF9, MET, METAP1, METTL16, METTL25, METTL4, MFAP3L, MFN1, MGAT5B, MGST1, MIB1, MICU3, MIDEAS, MIER3, MIMS1, MITF, MLEC, MLLT6, MME, MMGT1, MMP25, MMS22L, MOCS3, MOGAT1, MON1B, MORC3, MOSPD1, MPDZ, MPEG1, MPP7, MR1, MRC1, MRC2, MREG, MRM3, MRPS35, MRS2, MRTFB, MSANTD3, MSANTD4, MSI2, MSL1, MSL2, MSR1, MSRB3, MST1R, MT-ND6, MTF1, MTF2, MTM1, MTMR1, MTMR10, MTMR9, MTO1, MTOR, MTR, MTREX, MTRR, MTURN, MTX3, MUSK, MX2, MXD1, MXRA5, MYBPC1, MYCL, MYLK3, MYNN, MYO9A, MYOM1, MYOM3, MYORG, MYPN, N4BP1, N4BP2, NAA16, NAA25, NAA30, NAA50, NACC2, NADK2, NAIP, NAPEPLD, NARF, NAV3, NBEAL1, NBR1, NCAM1, NCF2, NCKAP1, NCOA2, NCOA3, NCOA4, NDC1, NDST1, NDUFAF6, NDUFAF7, NDUFS1, NEB, NECTIN1, NEDD1, NEDD4, NEK7, NEK9, NEO1, NETO2, NEU3, NEXMIF, NF1, NFAM1, NFAT5, NFATC3, NFIX, NGLY1, NHLRC2, NID1, NIP7, NIPA1, NIPAL3, NLRP3, NNAT, NNT, NOD2, NOS1, NOS1AP, NOTCH2, NOX5, NPAT, NPR3, NPTX1, NR1D2, NR2C2, NR3C1, NR3C2, NR6A1, NRIP1, NRXN1, NSD1, NSUN4, NT5C1A, NT5DC3, NTMT2, NTN1, NTRK2, NUAK1, NUBPL, NUDCD1, NUDT12, NUDT13, NUDT15, NUDT21, NUDT9, NUFIP2, NUP153, NUP43, NUP50, NUP58, NUP98, NVL, OAF, OGFRL1, OPA1, OPA3, OPCML, OR51D1, OR51E1, OR51E2, OSBPL11, OSGIN2, OTUB2, OTUD3, OTUD6B, OTUD7B, OTULIN, OXCT1, OXR1, OXSR1, P2RY1, P2RY12, PADI2, PAFAH1B2, PAIP2B, PALS1, PANK1, PANK3, PANX1, PAPLN, PAPOLB, PAPOLG, PAPSS2, PARD3, PARS2, PATJ, PAX1, PBX1, PCDH7, PCGF5, PCK1, PCK2, PCM1, PCNX1, PCOLCE2, PCSK6, PCYOX1, PCYT1A, PDE12, PDE3B, PDE4D, PDE4DIP, PDE8A, PDGFD, PDGFRA, PDHA1, PDIK1L, PDK4, PDP1, PDP2, PDPK1, PDPR, PDS5A, PDS5B, PDZD2, PEAK1, PERP, PET117, PEX13, PEX26, PEX3, PFKFB3, PFN2, PGAP1, PGBD5, PGM2L1, PHC3, PHF24, PHF6, PHF8, PHKB, PHLPP2, PHTF2, PI16, PIAS2, PIGA, PIGG, PIK3CA, PIK3CB, PIK3R1, PIKFYVE, PILRA, PIP4K2B, PJA2, PKD2L1, PKN2, PKNOX2, PLA2R1, PLAGL2, PLCE1, PLCL1, PLEKHA6, PLEKHM3, PLIN1, PLIN2, PLIN4, PLRG1, PLS1, PLTP, PLXDC1, PLXNA1, PLXNA4, PLXNC1, PM20D2, PNPLA8, PNPO, POC1B, POFUT4, POGLUT1, POGLUT3, POLR3G, POPDC1, POT1, POU6F1, PPARA, PPARGC1B, PPM1A, PPM1K, PPM1L, PPP1CB, PPP1R12B, PPP1R15B, PPP1R1B, PPP1R2, PPP1R3A, PPP1R3D, PPP1R9A, PPP2R2C, PPP2R3A, PPP2R5E, PPP3CA, PPP4R2, PPP4R3B, PRDM5, PRDM8, PREPL, PRG4, PRICKLE2, PRKAA1, PRKAA2, PRKAB2, PRKACB, PRKAR2A, PRKCA, PRKD3, PRKG1, PRKN, PRMT3, PRNP, PROB1, PROX1, PRR5L, PRRC2B, PRRG3, PRRT4, PRUNE2, PSD3, PSMD12, PTAFR, PTAR1, PTCH1, PTGER3, PTGFR, PTGFRN, PTPN11, PTPN14, PTPN21, PTPN3, PTPN4, PTPRJ, PUM2, PWWP3B, PYGO1, QKI, QPRT, QRSL1, QSER1, QTMAN, RAB10, RAB11FIP1, RAB11FIP2, RAB21, RAB3GAP2, RABGAP1, RAD1, RAD54L2, RAI14, RALGAPB, RANBP10, RANBP6, RAP1GAP2, RARRES1, RASA1, RASEF, RAVER2, RBBP5, RBBP9, RBL1, RBM15, RBM18, RBM27, RBM33, RBM47, RBP4, RBSN, RC3H1, RC3H2, RCBTB1, RCOR1, RCOR3, REEP1, RELCH, RERE, REST, RETREG1, RFT1, RFWD3, RFX5, RFXAP, RHOBTB1, RHOBTB3, RHOQ, RIC1, RIF1, RIPOR2, RLIM, RMND5A, RNASE6, RNF125, RNF141, RNF144B, RNF150, RNF185, RNF2, RNF214, RNF216, RNF24, RNF38, RO60, ROBO1, ROBO2, ROCK2, ROR1, RORA, ROS1, RP2, RPA1, RPP40, RPRD2, RPS6KA3, RPS6KC1, RPTOR, RRM2B, RTCB, RUBCN, RUFY2, RUFY3, RWDD2B, RWDD4, RYR1, S100G, SAAL1, SAMD4A, SAMD8, SAMHD1, SAMTOR, SAR1A, SAR1B, SBNO1, SCAF11, SCAMP1, SCARA5, SCD, SCIMP, SCRN3, SCYL2, SDC2, SDK1, SDK2, SDR42E1, SEC22C, SEC23A, SEC23IP, SEC24B, SECISBP2, SECISBP2L, SEL1L, SEL1L3, SELENOI, SELL, SEMA3C, SENP1, SENP5, SEPSECS, SERAC1, SERINC5, SESN3, SETBP1, SETD1B, SETD7, SETDB2, SETX, SFRP1, SFT2D2, SGCD, SGK2, SGPP1, SH3D19, SH3GL2, SH3PXD2A, SHPRH, SIGLEC1, SIK2, SIKE1, SIM1, SIM2, SIRPB2, SIX1, SIX4, SKIC3, SKIL, SLAIN2, SLC12A2, SLC12A6, SLC13A3, SLC16A1, SLC16A10, SLC16A2, SLC16A7, SLC16A9, SLC19A2, SLC1A5, SLC25A15, SLC25A30, SLC25A32, SLC25A46, SLC26A2, SLC26A7, SLC27A6, SLC2A12, SLC33A1, SLC35B4, SLC35D1, SLC35E1, SLC35E2B, SLC36A1, SLC37A2, SLC38A4, SLC39A6, SLC39A9, SLC41A2, SLC45A4, SLC4A4, SLC5A8, SLC60A2, SLC67A2, SLC6A2, SLC7A1, SLC7A2, SLC7A7, SLC9A2, SLC9A6, SLCO5A1, SLF2, SLIT2, SLK, SLMAP, SMAD3, SMAD9, SMARCA1, SMARCA2, SMC1A, SMC5, SMCHD1, SMCR8, SMG1, SMIM14, SMPD3, SMU1, SMYD1, SNTB1, SNX13, SNX16, SNX30, SOAT1, SOCS6, SOCS7, SORBS1, SORCS2, SORT1, SOS1, SOS2, SOST, SOX6, SP4, SPAG9, SPART, SPATA25, SPC25, SPECC1, SPG11, SPIRE1, SPOPL, SPPL2A, SPTB, SPTY2D1, SRFBP1, SRL, SRP9, SRPK1, SRXN1, SSH2, SSX2IP, ST8SIA5, STAG1, STAM2, STARD4, STAT1, STAU2, STBD1, STEAP4, STK38L, STK4, STMN2, STON2, STRIP2, STRN, STRN3, STT3B, STXBP4, STXBP5, STYX, SUCLA2, SUCNR1, SULF1, SUN1, SUPT7L, SUV39H2, SVEP1, SVIL, SYDE2, SYK, SYN3, SYNCRIP, SYNE3, SYNJ2BP, SYNM, SYNPO2, SYPL1, TAB2, TAB3, TACO1, TADA2B, TAF9B, TANC2, TAOK1, TASOR2, TAX1BP1, TBC1D15, TBC1D16, TBC1D23, TBC1D32, TBC1D8B, TBCK, TBL1XR1, TBX18, TCF12, TCP11L1, TCTN1, TDRP, TEAD1, TECPR2, TECRL, TECTB, TENM3, TENM4, TENT4B, TENT5C, TET1, TF, TFAM, TFDP2, TFEC, TFRC, TGFB2, TGFBI, TGFBR1, TGFBR3, TGM5, THADA, THAP12, THAP2, THAP5, THEMIS2, THNSL1, THNSL2, THRB, THRSP, THUMPD1, TIAM1, TIAM2, TIGAR, TIGD5, TIMD4, TKT, TLL2, TLN2, TLR2, TLR5, TLR7, TLR8, TM7SF3, TMC7, TMED10, TMED5, TMED7, TMED8, TMEM106B, TMEM107, TMEM116, TMEM131, TMEM132C, TMEM132E, TMEM167B, TMEM168, TMEM169, TMEM170B, TMEM192, TMEM200A, TMEM209, TMEM233, TMEM236, TMEM245, TMEM263, TMEM64, TMEM65, TMEM87B, TMIGD3, TMLHE, TMTC1, TMTC3, TMX3, TNFSF15, TNFSF8, TNIK, TNKS, TNKS2, TNPO1, TNXB, TOGARAM1, TOM1L2, TOPBP1, TOR1AIP2, TP53INP2, TP63, TPBG, TPCN1, TPP2, TPPP2, TRAK1, TRAM1L1, TRAPPC10, TRAPPC13, TRAPPC8, TRARG1, TRIL, TRIM2, TRIM23, TRIM25, TRIM33, TRIP11, TRIP12, TRIQK, TRMT1L, TRMT6, TRPM3, TRPM7, TRPS1, TRUB2, TSC1, TSC22D1, TSPYL1, TSPYL4, TSR1, TTBK2, TTC33, TTC9, TTL, TTLL7, TTPA, TUB, TULP4, TUT4, TUT7, TXLNA, TXLNB, TYW1, TYW5, UBE2D1, UBE2H, UBE2Q2, UBE2R2, UBIAD1, UBN1, UBN2, UBQLN2, UBR1, UBR2, UBR3, UBXN2A, UBXN7, UFL1, UGGT1, UHMK1, UMAD1, UPRT, URI1, USF3, USO1, USP13, USP14, USP24, USP25, USP28, USP32, USP34, USP45, USP47, USP49, USP53, USP9X, UTP15, UVRAG, UVSSA, VAMP7, VANGL1, VCAM1, VCAN, VCPIP1, VEGFD, VIT, VKORC1L1, VLDLR, VNN2, VPS13C, VPS35L, VPS54, VSIG4, VSTM1, VWA2, VWA8, VWCE, WAPL, WASHC4, WASHC5, WBP1L, WDCP, WDFY1, WDFY3, WDR26, WDR35, WDR37, WDR44, WDR47, WDR7, WDR73, WHAMM, WIPF2, WNK1, WNT5A, WWP1, XCR1, XG, XIAP, XIRP2, XPNPEP2, XPNPEP3, XPO5, XPR1, XRN1, XYLB, XYLT1, YAP1, YARS2, YIPF6, YOD1, YPEL2, YTHDF1, ZBED8L, ZBTB1, ZBTB10, ZBTB11, ZBTB14, ZBTB21, ZBTB26, ZBTB3, ZBTB33, ZBTB34, ZBTB38, ZBTB39, ZBTB41, ZBTB43, ZBTB44, ZBTB5, ZBTB6, ZC3H11A, ZC3H12C, ZC3H4, ZCCHC14, ZCCHC2, ZCCHC24, ZDHHC17, ZDHHC23, ZER1, ZFAND1, ZFP14, ZFP82, ZFX, ZFYVE16, ZFYVE26, ZFYVE9, ZHX3, ZIC3, ZKSCAN1, ZKSCAN8, ZMAT3, ZMPSTE24, ZMYM1, ZMYM4, ZNF10, ZNF106, ZNF112, ZNF12, ZNF148, ZNF19, ZNF214, ZNF217, ZNF24, ZNF248, ZNF287, ZNF316, ZNF317, ZNF318, ZNF322, ZNF35, ZNF367, ZNF391, ZNF398, ZNF41, ZNF432, ZNF436, ZNF445, ZNF449, ZNF451, ZNF469, ZNF471, ZNF512B, ZNF518A, ZNF518B, ZNF548, ZNF554, ZNF557, ZNF569, ZNF570, ZNF572, ZNF606, ZNF609, ZNF614, ZNF621, ZNF623, ZNF629, ZNF641, ZNF646, ZNF652, ZNF654, ZNF667, ZNF689, ZNF697, ZNF7, ZNF704, ZNF713, ZNF75A, ZNF770, ZNF774, ZNF782, ZNF792, ZNF793, ZNF804A, ZNF805, ZNF81, ZNRF3, ZRANB2, ZSCAN20, ZSWIM5, ZYG11B, ZZEF1
Column: pone.0251868.s006.xlsx-downreg_72h-gene_name
Caption: for downregulated genes were much higher. All sets of DE genes are listed in **S1 Table**  Lists of DE genes in beef LT over time.(XLSX)  Click here for additional data file

Paper: PMC8148330 (part 2 of 2)
